Paper: PMC9380371
Gene lists read by software from the paper's tables and supplementary files (Rummagene). Names were converted to human gene symbols, whatever the organism studied; row order is not kept.

Column: 40478_2022_1417_MOESM7_ESM.xlsx-Proteome_wReg-Gene_names; 40478_2022_1417_MOESM7_ESM.xlsx-Proteome_wReg_MedNorm-Gene_names
Caption: of AD and control brain pooled extracts using quantitative mass spectrometry-based proteomics. In total, 1**7**  Additional file 7. Table S3: Complete lists of the identified proteins for AD and control brain extracts using quantitative mass spectrometry-based proteomics
Genes (1634): A2M, AAK1, AAMDC, AARS1, AASDHPPT, AASS, ABAT, ABCE1, ABCF1, ABHD10, ABHD14B, ABLIM1, ACAA1, ACAA2, ACAD8, ACAD9, ACADM, ACADS, ACADSB, ACADVL, ACAT1, ACAT2, ACBD7, ACIN1, ACLY, ACO1, ACO2, ACOT13, ACOT7, ACOT9, ACP1, ACSS1, ACTN1, ACTN4, ACTR10, ACTR2, ACTR3, ACTR3B, ACY1, ACY3, ACYP1, ACYP2, ADAM23, ADAP1, ADD1, ADD2, ADD3, ADH5, ADIRF, ADISSP, ADK, ADO, ADPRS, ADRM1, ADSL, ADSS2, AFDN, AGAP3, AGFG1, AGL, AGRN, AGT, AHCY, AHCYL1, AHCYL2, AHNAK, AHNAK2, AHSG, AIFM1, AIMP1, AK1, AK2, AK3, AK4, AKAP12, AKAP5, AKR1A1, AKR1B1, AKR7A2, AKT3, ALAD, ALCAM, ALDH1A1, ALDH1B1, ALDH1L1, ALDH2, ALDH4A1, ALDH5A1, ALDH6A1, ALDH7A1, ALDH9A1, ALDOA, ALDOC, AMER2, AMPD2, AMPH, ANK2, ANLN, ANP32A, ANXA1, ANXA11, ANXA3, ANXA4, ANXA5, ANXA6, ANXA7, AP1B1, AP1G1, AP1M1, AP2A1, AP2A2, AP2B1, AP2M1, AP2S1, AP3B1, AP3B2, AP3D1, APCS, APEH, APEX1, API5, APIP, APLP1, APOA1, APOB, APOD, APOE, APP, APPL1, APRT, AQP4, ARF5, ARGLU1, ARHGAP1, ARHGDIA, ARHGDIB, ARL3, ARMC1, ARMH3, ARPC1A, ARPC2, ARPC3, ARPC5, ARPC5L, ARPP19, ARPP21, ARRB1, ASAH1, ASAP1, ASB18, ASL, ASPA, ASPSCR1, ASRGL1, ASS1, ATCAY, ATG7, ATIC, ATOX1, ATP1A1, ATP1A2, ATP1A3, ATP1B1, ATP1B2, ATP1B3, ATP2B1, ATP2B2, ATP5F1A, ATP5F1B, ATP5F1C, ATP5F1D, ATP5IF1, ATP5PO, ATP6V0D1, ATP6V1A, ATP6V1B2, ATP6V1C1, ATP6V1D, ATP6V1E1, ATP6V1F, ATP6V1H, ATXN10, ATXN2L, AUH, AZGP1, B2M, BAD, BAG3, BAIAP2, BANF1, BASP1, BAX, BBOX1, BCAM, BCAN, BCAP31, BCAS1, BCAT2, BCL2L13, BCLAF1, BDH2, BIN1, BKGD, BLMH, BLOC1S1, BLOC1S2, BLVRA, BLVRB, BNIP3L, BOLA2, BORCS5, BORCS6, BPGM, BPNT1, BRD2, BRINP2, BRK1, BROX, BSN, BTBD8, BTF3L4, BUB3, BZW1, C1QB, C1QC, C3, C7, CA1, CA2, CA4, CAB39, CAB39L, CACNA2D1, CACYBP, CADM1, CADM2, CADM3, CADM4, CADPS, CADPS2, CALB1, CALB2, CALD1, CALR, CAMKV, CAND1, CAP1, CAP2, CAPG, CAPN1, CAPN2, CAPRIN1, CAPS, CAPZA1, CAPZB, CARHSP1, CARM1, CARMIL2, CARS1, CASKIN1, CAST, CAT, CBR1, CBR3, CBR4, CBS, CBX5, CCAR1, CCAR2, CCDC124, CCDC40, CCDC6, CCS, CCT2, CCT3, CCT4, CCT5, CCT6A, CCT7, CCT8, CD44, CD47, CD59, CD9, CD99, CD99L2, CDC37, CDC42, CDC42EP4, CDH13, CDO1, CDV3, CEND1, CEP170, CEP41, CFAP47, CFB, CFL1, CFL2, CGNL1, CHGA, CHGB, CHI3L1, CHL1, CHMP1A, CHMP1B, CHMP2A, CHMP4A, CHMP4B, CHORDC1, CKAP5, CKB, CKMT1A, CLASP1, CLASP2, CLIC1, CLIC4, CLINT1, CLIP1, CLIP2, CLPTM1, CLSTN1, CLTA, CLTB, CLTC, CLU, CLYBL, CMAS, CMBL, CMC1, CMPK1, CNDP2, CNN1, CNN3, CNOT12, CNP, CNRIP1, CNTFR, CNTN1, CNTN2, CNTNAP2, COMMD1, COPS2, COPS3, COPS4, COPS5, COPS6, COPS7A, COQ9, CORO1A, CORO1B, CORO1C, COTL1, COX5A, COX5B, CPE, CPLX1, CPLX2, CPNE1, CPNE2, CPNE3, CPNE4, CPNE6, CPNE7, CPPED1, CPS1, CPT2, CRABP1, CRACDL, CRAT, CRIP1, CRIP2, CRK, CRKL, CRMP1, CROCC, CRYAB, CRYL1, CRYM, CRYZ, CS, CSE1L, CSRP1, CSRP2, CST3, CSTB, CTBP1, CTBP2, CTH, CTNNA2, CTNNB1, CTNND2, CTSB, CTSD, CTSH, CTTN, CUL1, CUL2, CUL3, CUL4A, CUL4B, CUL5, CWC15, CYB5R2, CYB5R3, CYBRD1, CYCS, CYFIP1, CYFIP2, CYRIB, DAG1, DARS1, DBI, DBN1, DBNL, DCLK1, DCPH1, DCTN1, DCTN2, DCTN3, DCTN4, DCTN6, DCXR, DDAH1, DDAH2, DDB1, DDI2, DDX1, DDX17, DDX6, DECR1, DEK, DENR, DGLUCY, DGUOK, DHRS11, DIABLO, DIP2B, DLAT, DLD, DLG1, DLG2, DLG4, DLST, DMD, DMTN, DNAJB1, DNAJB2, DNAJB4, DNAJC6, DNAJC7, DNAJC8, DNM1, DNM1L, DNM2, DNPEP, DNPH1, DPP3, DPP7, DPP9, DPYSL2, DPYSL3, DPYSL4, DPYSL5, DSP, DSTN, DTD1, DUSP3, DUT, DYNC1H1, DYNC1I1, DYNC1LI2, DYNLRB1, ECH1, ECHDC1, ECHS1, ECI2, EDF1, EDIL3, EEA1, EEF1A2, EEF1B2, EEF1D, EEF1G, EEF2, EFEMP1, EFHD1, EFHD2, EHD2, EHD3, EIF2B1, EIF2S1, EIF2S2, EIF3F, EIF3G, EIF3H, EIF3I, EIF3J, EIF3L, EIF4A1, EIF4A2, EIF4A3, EIF4B, EIF4EBP2, EIF4G1, EIF4H, EIF5, EIF5B, EIF6, ELAVL1, ELAVL3, ELOB, ELOC, EML1, ENAH, ENO1, ENO2, ENOPH1, ENPP6, ENSA, EPB41L1, EPB41L2, EPB41L3, EPDR1, EPHX1, EPHX2, EPN1, EPRS1, EPS15L1, ERI3, ERMN, ERP29, ESD, ETF1, ETFA, ETFB, ETHE1, EVL, EZR, F13A1, FABP3, FABP5, FABP7, FAIM2, FAM107B, FAM114A2, FAM3C, FARSA, FARSB, FASN, FCGBP, FDPS, FDXR, FECH, FERMT2, FGA, FGB, FGF1, FGG, FH, FHIT, FHL1, FIS1, FKBP1A, FKBP3, FKBP4, FKBP5, FLNA, FLNB, FLOT1, FLOT2, FLYWCH2, FMN2, FN3K, FN3KRP, FNBP1, FRMPD2, FSCN1, FSD1, FTH1, FTL, FUBP1, FUS, FXN, G6PD, GAA, GABARAPL2, GAD2, GAN, GANAB, GAP43, GAPDH, GART, GAS7, GATM, GBP1, GCDH, GCLM, GDA, GDI1, GDI2, GFAP, GFM1, GGA1, GGA3, GGCT, GGH, GGPS1, GJA1, GLO1, GLOD4, GLRX, GLTP, GLUL, GM2A, GMDS, GMPPA, GMPPB, GMPR, GMPR2, GMPS, GNAO1, GNAS, GNB1, GNB5, GNG2, GNG5, GNPDA1, GNPDA2, GORASP2, GOT1, GOT2, GPD1, GPD1L, GPHN, GPI, GPM6A, GPR158, GPRIN1, GPS1, GPX1, GPX4, GRB2, GRHPR, GRK2, GSK3A, GSK3B, GSR, GSS, GSTK1, GSTM1, GSTM2, GSTM3, GSTO1, GSTP1, GSTT1, GSTZ1, GTF2F1, GUK1, GYG1, GYG2, H1-0, H1-4, H1-5, H2BC5, H4C1, HADH, HADHA, HADHB, HAGH, HAPLN1, HAPLN2, HARS1, HBA1, HBB, HBD, HBG1, HBG2, HCFC1, HDDC2, HDDC3, HDGF, HDGFL2, HDGFL3, HDHD2, HDHD3, HEBP1, HEBP2, HEPACAM, HEXB, HGS, HIBADH, HIBCH, HID1, HIKESHI, HINT1, HINT2, HINT3, HK1, HMGB2, HMGCL, HMGCS1, HMGN2, HMGN4, HMGN5, HMOX2, HNMT, HNRNPA2B1, HNRNPAB, HNRNPD, HNRNPK, HNRNPL, HNRNPU, HOMER1, HP1BP3, HPCA, HPCAL4, HPRT1, HPS6, HSBP1, HSD17B10, HSD17B4, HSD17B8, HSDL2, HSP90AA1, HSP90AB1, HSP90B1, HSPA12A, HSPA2, HSPA4, HSPA4L, HSPA5, HSPA8, HSPA9, HSPB1, HSPD1, HSPH1, HTRA2, HUWE1, HYI, IAH1, IBA57, ICAM5, IDE, IDH1, IDH2, IDH3A, IDH3B, IDH3G, IDI1, IGLL5, IGSF21, IGSF8, ILF2, ILF3, IMPA1, INA, IPO5, IPO7, IQGAP1, IRGQ, ISCA1, ISCU, ISOC1, IST1, ISYNA1, ITGB1, ITIH2, ITIH4, ITPA, IVD, JAM3, JMJD7, JPT1, KARS1, KBTBD11, KCNAB2, KCTD12, KCTD16, KGD4, KHDRBS1, KHSRP, KIAA0513, KIAA1549, KIF1A, KIF21A, KIF2A, KIF5B, KIF5C, KLC1, KLK6, KPNB1, KRT18, KTN1, KYAT1, L1CAM, LAMP1, LAMTOR2, LAMTOR4, LANCL1, LANCL2, LAP3, LASP1, LCMT1, LCP1, LDHA, LDHB, LETM1, LGALS1, LGALS3, LGALS3BP, LGALSL, LGI1, LGI3, LHPP, LIMCH1, LMNA, LMNB1, LRG1, LRP1, LRPPRC, LRRC47, LRRC75A, LSAMP, LSM2, LSM6, LTA4H, LUM, LY6H, LYPLA1, LYRM4, LYRM9, LYSMD2, LZIC, LZTFL1, MACF1, MACROD1, MACROD2, MAG, MAGED2, MAGI1, MAGI2, MANF, MAOB, MAP1A, MAP1B, MAP1S, MAP2, MAP2K1, MAP2K4, MAP4, MAP6, MAP6D1, MAP7, MAP7D1, MAP7D2, MAPK1, MAPK15, MAPK3, MAPRE1, MAPRE3, MAPT, MARCKS, MARCKSL1, MARK3, MAT2A, MAT2B, MBP, MCCC2, MCEE, MCTS1, MDH1, MDH2, MDN1, ME1, ME2, ME3, MECP2, MECR, MEGF8, MESD, METAP2, METTL26, MIF, MOG, MPI, MPST, MSN, MT3, MTAP, MTDH, MTHFD1, MTM1, MTPN, MTRES1, MTSS2, MUSTN1, MVD, MVP, MYDGF, MYH9, MYLK, NAA15, NAA50, NADK2, NAE1, NAGK, NAMPT, NANS, NAP1L4, NAPB, NAPG, NAPRT, NARS1, NAXD, NAXE, NCAM1, NCAM2, NCAN, NCDN, NCKAP1, NCOA7, NDRG1, NDRG2, NDRG4, NDUFAB1, NDUFAF2, NDUFS6, NDUFV1, NDUFV2, NEBL, NECAB1, NECAB2, NECAP1, NEFH, NEFL, NEFM, NEGR1, NEO1, NFASC, NFS1, NHERF1, NHERF2, NHLRC2, NIF3L1, NIPSNAP2, NIPSNAP3A, NIT1, NIT2, NLN, NME1, NMT1, NOLC1, NONO, NOVA2, NPEPPS, NPLOC4, NPM1, NPTN, NPTX1, NPTXR, NQO1, NQO2, NRCAM, NRDC, NRGN, NRXN1, NRXN3, NSF, NSFL1C, NT5C, NT5C2, NT5DC1, NT5DC3, NTM, NUCB1, NUCKS1, NUCLEOLIN, NUDC, NUDCD3, NUDT16L1, NUDT2, NUDT3, NUDT5, NUMBL, NUP214, NUP98, NUTF2, OGA, OLA1, OMG, OPA1, OPCML, ORM1, OSBP, OSBPL1A, OSGEP, OTUB1, OXCT1, OXR1, OXSR1, P4HB, PA2G4, PABPC1, PABPC4, PACSIN1, PACSIN2, PADI2, PAFAH1B1, PAFAH1B2, PAFAH1B3, PAICS, PAIP1, PAK1, PAK2, PAK3, PALM, PAM, PARK7, PARP1, PCBD1, PCCA, PCDH9, PCLO, PCMT1, PCNP, PCP4, PCP4L1, PCSK1N, PCYT2, PDAP1, PDCD10, PDCD5, PDCD6, PDCD6IP, PDE1A, PDHA1, PDHB, PDHX, PDIA3, PDIA4, PDIA6, PDLIM5, PDXK, PDXP, PEBP1, PEF1, PEPD, PFAS, PFDN1, PFDN2, PFDN5, PFDN6, PFKFB2, PFKL, PFKM, PFKP, PFN1, PFN2, PGAM1, PGAM2, PGD, PGK1, PGLS, PGM1, PGM2, PGM2L1, PGM3, PGP, PGPEP1, PHGDH, PHYHIPL, PI4KA, PICALM, PIN4, PIP4K2A, PIP4K2B, PIP5K1C, PIR, PITHD1, PITPNA, PITPNB, PITRM1, PKIA, PKM, PLBD2, PLCB1, PLCD1, PLCG1, PLCL1, PLD3, PLEC, PLIN3, PLIN4, PLP1, PLPBP, PLS3, PLXDC2, PMP2, PMPCA, PMPCB, PMVK, PNP, PNPO, PODXL, PODXL2, PPA1, PPA2, PPAT, PPCS, PPIA, PPIF, PPM1A, PPM1B, PPM1F, PPM1H, PPP1CA, PPP1CC, PPP1R12A, PPP1R14A, PPP1R14C, PPP1R1A, PPP1R21, PPP1R7, PPP2CA, PPP2R1A, PPP2R2A, PPP2R5A, PPP2R5C, PPP2R5E, PPP3CA, PPP3CB, PPP3CC, PPP3R1, PPP5C, PPP6R2, PPT1, PRDX1, PRDX2, PRDX3, PRDX4, PRDX5, PRDX6, PRELP, PREP, PREPL, PRKACB, PRKAR1A, PRKAR2A, PRKAR2B, PRKCA, PRKCSH, PRMT1, PRMT5, PRNP, PRPF19, PRPS1, PRPS1L1, PRPSAP1, PRPSAP2, PRR36, PRRC2C, PRRT2, PRRT3, PRUNE2, PRXL2B, PSAP, PSAT1, PSIP1, PSMA1, PSMA2, PSMA3, PSMA4, PSMA5, PSMA6, PSMA7, PSMB1, PSMB2, PSMB3, PSMB4, PSMB5, PSMB6, PSMB7, PSMB9, PSMC1, PSMC2, PSMC4, PSMC5, PSMC6, PSMD1, PSMD11, PSMD13, PSMD14, PSMD2, PSMD3, PSMD6, PSMD7, PSMD8, PSMD9, PSME1, PSME2, PSMF1, PSPC1, PSPH, PTER, PTF1A, PTGDS, PTGES2, PTGR1, PTGR2, PTMA, PTMS, PTPA, PTPN11, PTPRD, PTPRN, PTPRZ1, PUF60, PVALB, PYGB, PYGL, PYGM, PYM1, QDPR, QNG1, QPRT, RAB10, RAB12, RAB14, RAB18, RAB1A, RAB1B, RAB21, RAB22A, RAB23, RAB24, RAB2A, RAB33A, RAB35, RAB3A, RAB3C, RAB3D, RAB4B, RAB5B, RAB5C, RAB6A, RAB6B, RAB7A, RAB8A, RAB8B, RABGAP1, RABGGTB, RABL6, RACK1, RAD23A, RAD23B, RALB, RALBP1, RAN, RANBP3, RAP1GAP, RAP1GAP2, RAP1GDS1, RAP2A, RAP2C, RARS1, RASA1, RASAL1, RBBP9, RBKS, RBM39, RBP1, RCSD1, RDX, RECQL, REEP5, RENBP, RGN, RGS6, RHEB, RHOA, RHOB, RIDA, RMC1, RMDN3, RNH1, RNPEP, ROCK2, RPA1, RPH3A, RPL13, RPL15, RPL18, RPL18A, RPL22, RPL23, RPL23A, RPL27A, RPL28, RPL29, RPL3, RPL34, RPL35, RPL38, RPL8, RPS12, RPS14, RPS15A, RPS18, RPS19, RPS2, RPS20, RPS23, RPS28, RPS4X, RPSA, RRBP1, RRM1, RSU1, RTCB, RTF1, RTN1, RTN3, RTN4, RUFY3, S100A11, S100A13, S100A16, S100A4, S100A6, S100A8, S100A9, SAR1A, SARNP, SBDS, SCARB2, SCG2, SCG3, SCLY, SCP2, SCRN1, SCRN3, SCYL2, SDC4, SDHA, SDHAF4, SEC14L2, SEC24B, SEC24C, SEC61B, SELENBP1, SELENOW, SEMA7A, SERBP1, SERPINA1, SERPINA3, SERPINB1, SERPINB6, SERPINB9, SERPINF1, SERPING1, SERPINI1, SF1, SF3A2, SF3B2, SFN, SFPQ, SGIP1, SGSH, SGTA, SGTB, SH3BGRL, SH3BGRL3, SH3GL1, SH3GL2, SH3GL3, SH3GLB1, SH3GLB2, SH3KBP1, SHTN1, SIAE, SIRPA, SIRT2, SKP1, SLC16A2, SLC1A2, SLC25A6, SLC3A2, SLC44A1, SLC4A4, SLC7A5, SMAP1, SMARCA4, SNAP25, SNAP91, SNCA, SNCB, SNCG, SND1, SNRNP70, SNRPA, SNRPA1, SNRPC, SNRPD2, SNRPF, SNTB1, SNX1, SNX12, SNX2, SNX5, SNX6, SOD1, SOD2, SOD3, SORBS1, SORBS2, SORD, SPAG9, SPARCL1, SPATA7, SPR, SPRYD4, SPTAN1, SPTBN1, SPTBN2, SRCIN1, SRGAP3, SRI, SRM, SRP14, SRP9, SRRM1, SRRM2, SRRT, SRSF1, SRSF2, SRSF3, SRSF7, SSB, SSBP1, SSRP1, STAM, STIP1, STK24, STMN1, STMN2, STMN3, STRAP, STUB1, STX12, STX1A, STX1B, STX7, STXBP1, SUB1, SUCLA2, SUCLG1, SUCLG2, SUGT1, SULT4A1, SUMO1, SUOX, SUSD5, SV2A, SVIP, SWAP70, SYAP1, SYN1, SYN2, SYN3, SYNCRIP, SYNGR3, SYNJ1, SYNPO, SYP, SYT7, TAGLN, TAGLN2, TAGLN3, TALDO1, TARS1, TBC1D10B, TBC1D13, TBC1D24, TBCA, TBCB, TBCE, TCEA1, TCEAL5, TCEAL6, TCOF1, TCP1, TF, TFG, THAP4, THOC2, THOP1, THRAP3, THYN1, TIMCC, TIMM10, TIMM13, TIMM9, TIPRL, TJP1, TJP2, TKFC, TKT, TLN1, TLN2, TMOD1, TMOD2, TMPO, TMSB4X, TNC, TNPO1, TNR, TNS3, TOLLIP, TOM1L2, TOMM70, TP53I3, TP53RK, TPD52, TPD52L1, TPD52L2, TPI1, TPM1, TPM3, TPM4, TPMT, TPP1, TPP2, TPPP, TPPP3, TPT1, TRAP1, TRAPPC8, TRIM2, TRIR, TRNT1, TSG101, TSN, TST, TSTD1, TTC1, TTC9, TUBA4A, TUBB, TWF1, TWF2, TXN, TXNDC12, TXNDC17, TXNL1, TXNRD1, TXNRD2, TYMP, UAP1, UBA1, UBA3, UBE2I, UBE2K, UBE2L3, UBE2M, UBE2O, UBE2V2, UBE2Z, UBE3A, UBFD1, UBL4A, UBQLN2, UBXN7, UCHL1, UFC1, UFD1, UGGT1, UGP2, UQCRC1, UQCRC2, USO1, USP14, VAC14, VAMP3, VAPA, VARS1, VASP, VAT1, VAT1L, VBP1, VCAN, VCL, VCP, VDAC2, VGF, VIM, VPS13C, VPS26A, VPS26B, VPS35, VPS45, VSNL1, VTI1B, VWA5A, WARS1, WASF1, WASF3, WASL, WBP2, WDR1, WDR44, WDR45B, WFS1, WIPF2, WIPF3, WNK1, WNK2, XPNPEP1, XPO7, XPOT, XRCC5, YARS1, YBX1, YKT6, YWHAB, YWHAE, YWHAG, YWHAH, YWHAQ, YWHAZ, ZC2HC1A, ZNF207, ZRANB2, ZYX
